Paper: PMC12273321
Gene lists read by software from the paper's tables and supplementary files (Rummagene). Names were converted to human gene symbols, whatever the organism studied; row order is not kept.

Column: 11658_2025_759_MOESM2_ESM.docx-0-Gene
Genes (14): TNS1 ETV7 PHB1 MAP2 GNAS BUB3 APOB ZFP57 LGALS8 EDN2 EIPR1 S100A13 NT5C1A AMH

Column: 11658_2025_759_MOESM2_ESM.docx-1-Gene
Genes (168): BLCAP INPP5B DBF4B NUF2 SPZ1 GSE1 RPS6KA2 PGCKA1 HEXA GRK3 SUPT16H GPD2 ATIC ZNF385B BPHL IRAG1 TMEM263 MMP13 ATL3 GPR63 ZNF559 ZNF397 OGFRL1 NFYC AK9 TAL1 JAML TRIM33 DLGAP1 MICAL2 CCDC152 EIF4A3 DYRK1A DYRK2 FABP4 NKX2-6 EHMT2 NADSYN1 KIF14 MSMB DCAF11 THAP12 DNAH12 MCM10 BMPR1B USH2A MAPK4 ADAM33 ASRGL1 FBLN7 TMEM63A FLOT2 PLEKHG7 ZNF460 CRACR2B CASZ1 DKK3 KLF5 ADGRA1 PACSIN1 RNF8 ATP5PF DENND2B LRRC10B C11orf87 CREG1 PRC1 SINHCAF RPL18 LRRC8A AQP2 SPINT3 GPNMB ELF5 ZDHHC20 CASP3 CDK5 HIC1 HOXC4 SERINC2 MTCH2 ANP32E TPM3 OXR1 INTS9 MEIOB CHST12 SVOP SLC38A1 STXBP6 OPA3 CPT1A FCRL4 DNAJB7 TBC1D2 FGF18 SLC6A17 KLHL9 RUSC2 FLRT2 NEU1 LRFN2 CPNE6 FRMD1 OR10H2 SPATA2L CUTA P4HTM MYL1 SIPA1 MST1R DLC1 REV1 FLYWCH1 EPOP YEATS4 YY1 FBXO32 APOB CBX6 FAM217B TGM2 KRT77 PSMF1 GRHPR DYNLT5 SIAE FIMP1 FMO3 COX14 ATP5F1E BUB1B ZNF536 MINDY2 NTSR2 CNTN5 TRIR AK1 FKBP11 USH1C SRRM3 MICU1 CREB5 LYPLA1 NIPBL ZNF30 TRIM7 NUP160 ETV7 KDELR1 SDC2 LRRC41 KLF12 NOX3 RASGEF1C SPATA17 RARG GRB2 DNAI2 ITPRID2 PEX10 MAP1LC3A ZBTB14 RAP1GDS1 ZFP14 FKBP4 PLAAT5 SLC2A2

Column: 11658_2025_759_MOESM2_ESM.docx-4-Gene
Genes (8): RTCA FUT8 CCN4 GNLY GALNT2 SDHB CAPN12 EEF2K

Column: 11658_2025_759_MOESM2_ESM.docx-6-Gene
Genes (6): LRFN2 ZNF385B C11orf87 GPD2 MARCHF1 ZNF559

Column: 11658_2025_759_MOESM2_ESM.docx-7-Gene
Genes (5): TGM2 GPD2 LYPLA1 SINHCAF SIPA1
